Paper: PMC13551691
Source: Rummagene, which extracts columns of genes from supplementary tables. Genes are given as human symbols even where the study used another organism, and not in the table's order.

Column: 12943_2026_2750_MOESM1_ESM.pdf-6-SMG1
Genes (5): BAK1, ATF4, DDIT3, GAPDH, UPF1
